Paper: PMC2570369
Source: Rummagene, which extracts columns of genes from supplementary tables. Genes are given as human symbols even where the study used another organism, and not in the table's order.

Column: 1471-2164-9-437.nxml--Gene_Name
Caption: Q-PCR results for gene expression (Ct values, SD) at each early response stage (8 hpi, 24 hpi and 48 hpi) in S. Choleraesuis infectionIL15CCL2CCL3CCR5GBP1GBP2ICAM1TAP1TLR2TGM3GZMBCD14IL1APPBPJUNBIKBANFKBIZCD163CXCL5PTX3TREM1CD4RPL32
Genes (34): CCL3 CXCL8 ITPR1 PSTPIP2 LIPG STEAP4 PLN HK3 IFNG PPBP S100A9 CXCL2 CXCL5 CSF3 KRT17 CD163 FCN2 LTF PTX3 IL1RN SOD2 S100A12 IL6 TIMP1 SLC11A1 STXBP1 CXCL1 TNFAIP6 IL1RAP CA3 VXN TGM1 PTGS2 IL1B

Column: 1471-2164-9-437.nxml--Gene_name
Genes (23): TLR2 CCR5 CCL3 TAP1 CD14 GBP2 GZMB IL15 TGM3 TREM1 RPL32 CD4 IL1A CCL2 NFKBIA PPBP PTX3 CD163 CXCL5 GBP1 JUNB ICAM1 NFKBIZ

Column: 1471-2164-9-437-S4.xls-NFkB_promoter_10-17-07_K-MHC-Unnamed_2
Caption: ****  Additional file 4Putative and known NFkB target genes in "early", "late" and "all" groups. All genes in the defined "early", "late" and "all" groups are shown, along with a) for which of these genes both Clover and TFM Explorer predicted an NFκB site was present in the 2,000 bp orthologous human promoter sequence (-1,500 to +500 bp relative to the transcription start site annotated at NCBI); and b) which genes are known to be NFκB targets genes using the websites shown in Additional file 3  Click here for file
Genes (556): MMP9 ATP13A2 UBE2F TSPAN13 CYBB FUT4 MS4A8 KLF5 SIRPA PICALM DLG5 FABP6 MYL1 DNAJA4 CYP27B1 SCARB2 BCAP29 CFP MMRN1 PLPP3 FOS H2AC6 SOAT1 SSU72 JUND IL18BP APP EIF4EBP2 CHMP7 SLC22A5 TNFAIP2 HACD4 NCF4 TNFRSF1B ADAM17 ICAM2 SLC2A14 TNF LTBR ATF3 CASP4 CXCL1 PRKAB2 TMEM158 GNB4 BSG RAB8A METTL1 HDLBP DPP3 EDF1 CDKN1A GPATCH4 ARG1 DUSP6 TLL2 ADM CD163 LDLR COL4A1 SNW1 C2 MAFF CCL5 LEAP2 RASAL2 PIEZO1 IFRD1 GBP1 PIK3R5 NFKBIZ SYNJ1 PDXK PTGS2 ETS2 MUC19 ANKRD1 GLRX NPC1 LAP3 WFDC1 HP ECM1 MANF SEC61A1 SMAD6 TYK2 DPP4 HYOU1 PRRC2C HLA-DRB1 CCR5 G0S2 CXCL8 CDC50A SERPINH1 CYFIP1 HCK FCER1G CREM EGR1 LYZ FCN2 NOTCH1 ERBB3 HPCAL1 ALPP ALCAM CIDEB POGLUT3 SAA1 CCR1 HSPA6 ADAMTS9 ENTPD7 CLCN2 LMAN2L ACO1 HK3 CATSPER2 RNF40 PSMD4 DNAJA3 TIMP2 TGFB3 BMP1 LITAF PLOD3 FGL2 APLP2 DUSP1 LAMB1 VEGFA MARCKSL1 STEAP4 NFIL3 ADCK2 SLC11A1 PF4 PPM1H H2BC21 FGB ZYX IRF7 KDM6B ATP1A1 SNTB1 SLC1A3 BBS1 SLC2A3 NCOR2 MED22 OAS1 GLUL FOSL2 HMGXB4 HSP90B1 CARS1 KHDC4 CHI3L1 PFKFB3 AGTRAP SMC1A ENAH ENTPD1 ICAM1 EMP1 ERRFI1 GZMB DNASE1L2 GNS HSPH1 JMJD6 IFNG CXCL6 RSPH6A MORF4L1 NAGK UPP1 SULT2A1 H1-0 MCFD2 VCAN GALC GM2A SNAI1 PPBP DNAJA1 CCRL2 PTER STIP1 PLK3 MAD2L2 PAK1 CRELD1 TSPO AMBN STXBP1 SELP CD38 TRAF7 FCN1 CKAP4 SNX24 THRAP3 ASAH1 GIMAP1 IRF1 TEAD4 GALM PNKD CASP7 TNFRSF12A GJA1 COXFA4L3 RGS2 VGLL3 GADD45B FGD4 PACS1 IFITM3 DNAJC1 P4HA2 IL1RAP CFH CXCL2 CXCR6 TLR2 MPZL2 SP6 CD180 FNDC3B CD14 BACE2 ITPR1 HSPA1A SLA LASP1 HEXB PHLDA1 ACSL1 PTK2B WARS1 ACP2 CEBPD DNAH17 TLNRD1 TPM2 TCN1 LENG8 GPRC5B MARCO LRP1 ANXA5 SCIN MAPKBP1 ATP1B3 AGO2 GNG10 BAIAP2L1 IL15 SLC26A6 GNA15 MBD5 THBS1 MAP3K8 ATP6V1B2 PTGES3 SRXN1 TMEM222 SCPEP1 TGFB1 KMT2A CMPK1 AHSA1 TIFA SEMA3D SQOR FAM111B HOXA2 FKBP14 H2BC5 TCIRG1 SDF2L1 STAT1 ABCC1 ASCL2 PARP9 CLDN3 EIF5A PRSS23 FOXO1 C1QA IL10RB SH3BP2 PTPN1 MYH11 QPCT CYCS ZC3H12A SOD2 PLAGL1 S100A12 BHLHE40 NUB1 CXCR4 PTGS1 IMPDH2 PDIA3 IL6 ALOX5AP PNMT EPS15 RAB32 TMBIM1 SSBP3 PSMB10 CFI JUNB AREG ADAM9 TOB1 LHX6 ADCY3 MAFB MFSD1 GMPPA RAB2A CCN1 TRIM21 TOP6BL WDFY3 SDC1 IL1B PLAUR SERPINE1 GBP2 SLC2A6 HMOX1 TLR4 BRI3BP IFI35 LGALS3 VSIG4 ITGAM S100A8 ACTR1A CCL2 PARP12 RNF19B RBM14 ITGB3 FKBP4 VPS35 KCTD12 SMPD1 POLR3GL HSD11B1 BATF3 KRABD4 SLC6A1 ANXA1 ZC3H12C RAD21 P4HA1 OLR1 ENPP6 TIMP1 LAMP2 KMO TMEM26 TYROBP CPT1C NMI DRAM1 PLOD1 CRELD2 IGF1 DUSP5 GSDMD SATB1 STAT5A CNDP2 LY6E SLC8A1 TAP1 C5AR1 JUN PDIA4 SOCS1 HEBP1 CEBPB IL1RN UBTD2 COPS7A CFB SLC15A3 ITGA5 TNIP1 EPAS1 SNX10 ATP9A TNFAIP6 PSTPIP2 TGM2 H2BC12 DNAJB9 ASRGL1 CCL3L1 PLA2G4A CD44 PCNX1 BAG3 ACSL5 ACVR1B NR1H3 ECE1 TSKU S100A9 LGMN LIPG UBD CANX PRDM2 PLAAT3 NCF1 GDI1 SSH2 COL15A1 LTF TRIM26 GPNMB MYO1B RPL41 DNAJB1 CPT1A DLL4 SLC39A14 STEAP1 GP2 RHOB SLC23A2 FCGR3B PTX3 ARRDC4 SH2B1 SIAH2 EMILIN2 B4GALT5 TGFBR3 CREG1 MRC1 TGM1 REC8 CYSLTR2 IPO4 DTX3L PARP6 FBP1 PTGES ARAP2 CD40 LYVE1 TCF7L2 SYMPK CP DGKB DNAJB11 AOAH TM4SF1 TMEM100 NUCLEOLIN ARHGEF1 CXCL9 MOGS ARHGEF16 PSMB9 IL10 WDFY1 CCL4L2 TAC1 UNC93B1 ADAMTS1 TPP1 SIK2 NR4A3 DNAJC3 IFNAR2 PPA1 TNC PDE8A HSP90AA1 SLC71A2 GNL2 STRN4 TREM1 CYP1B1 CALHM6 ROGDI RAC1 P2RX4 FURIN IER3 ADORA3 PGD PDGFRA CLSTN3 KYNU TINAGL1 LPCAT4 BCL2 ISG20 SMPDL3A TRIB1 CALU IL1A PPID OR52I2 GLIPR2 F13A1 RETN MT2A SLAIN1 BTG3 PDZRN3 JUP PDE4B YBX3 LBP DESI1 JAK2 AK2 CGA CSF3 ATP1B1 ALDH3B1 MRPL52 HSPB1 GFPT1 HLA-A SIGLEC6 AIF1 SLC25A28 TNFSF13 SMIM3 PCK1 ANXA8 EDN1 IFT122 SOCS3 TBXAS1 FBXO7 PALMD CASP1 STAT3 KLB

Column: 1471-2164-9-437-S3.xls-Known_NFkB_targets-Unnamed_3
Caption: targets ([17]; ; ). These 58 known NFκB genes are listed in Additional file **3**  Additional file 3Upregulated known NFkB target genes during S. Choleraesuis infection. 58 known NFκB target genes were induced significantly at 8, 24 and/or 48 hpi. These target genes can be classified into two groups based on their expression pattern; a "Early group" in which genes were induced at either 8 or 24 hpi, and a "Late group" in which genes were only induced at 48 hpi  Click here for file
Genes (57): IL1B CXCL2 CXCL9 CXCL1 CCR1 IL6 GZMB APP CCL3 NFKBIZ CFB HSPA1B CXCL6 OLR1 IER3 LYZ CXCL8 CCRL2 CCL2 JUNB S100A12 GBP2 IL10 KLF5 TGM2 PTGS2 GBP1 TIMP1 SAA1 S100A9 CDKN1A CCR5 PPBP IRF7 STAT1 LTF TLR2 IFNG CD38 HMOX1 SLC1A3 SELP TNF IL1RN CASP4 SOD2 IL1A CCL4 BCL2 PTX3 ICAM1 PSMB9 FUT4 IL15 CSF3 TAP1 TNC

Column: 1471-2164-9-437-S2.xls-Sheet1-Unnamed_3
Caption: Swine infected with S. Choleraesuis exhibit high bacterial loads as early as **2**  Additional file 2Differentially expressed gene list during S. Choleraesuis infection. 1,853 genes that showed differentially expressed with statistical significance in at least one of all 10 pair-wise comparisons during infection (p < 0.01, fc > 2)  Click here for file
Genes (1131): PPP3CA NTRK2 SOD2 PLTP CYP27B1 AGTR1 VSIG4 PRKAB2 PPID DIAPH3 TNFRSF12A IGFBP6 EMID1 ETS2 ATP1B1 DLG5 BCL2 MGP CEP112 MYL9 TFPI2 RASL11B SLC2A14 SMOX DDX17 FGF13 DUSP5 SEMA3D BCAR3 PATJ RAD21 CAV1 RNF144A PDE8A ENO3 ZNF674 CLDN11 RERG CHAT NFKBIZ FBXO7 KHDC4 BAIAP2L1 CASP1 CEBPB MRPL52 FRZB MUSTN1 BCL11B BMP1 COL21A1 CREM TMT1A KITLG CXCR4 USP9X WNT5A MEOX2 CCDC181 SOCS3 SRXN1 GLIPR2 TLL2 CD44 DDIT4 IGF1 LAMP2 IL18BP CXCL14 ARHGAP28 IFRD1 ATP9A ECRG4 CKAP4 DNAJB1 MCRIP2 MFSD1 LMAN2L CH25H H2AC6 SLC40A1 ACTG2 HMGCS1 GLUL CIDEB PTGES3 EGFLAM IFITM3 SENP6 MMP23B IKZF2 SSBP3 TIMP2 PLPP3 RPL12 CTNNBIP1 LRP1 TMEM163 SCPEP1 IMMP2L AREG PRTFDC1 DACT3 ARHGEF1 NCKAP5 RRAD SLC39A14 GADD45B LIMS2 ARG1 ZNRF3 CRELD2 SMC6 RHOQ IGFBP2 EFEMP1 WDFY1 ADAM17 IRF1 ALOX5AP KLB CCR1 FBXO32 HSPB1 RAC1 APTX EFCAB11 TMEFF1 TMEM222 PTTG1 TEAD4 HCK EPS15 PSTPIP2 ZFPM2 MXRA5 BSG ARL6IP5 SYNCRIP CLMB HSPH1 CAP2 HIGD1B SFRP1 CCL21 NPY1R ATF3 FBN2 TCN1 PMP22 NREP ACTA2 SOAT1 GNB4 MAPK13 LGMN S1PR2 AK2 STAB1 FCN1 APP MARCO ARRDC4 RAB32 FXYD2 ABHD2 MT2A COL3A1 TNFRSF1B HSPA1A TPM1 CYCS CNDP2 COL12A1 ADGRD1 PPA1 ARHGAP5 GPD1L WDFY3 CASP7 TYK2 RPL17 RPL41 HLA-B HPCAL1 CD163 MISO1 NARS2 PKNOX2 GNG10 CXCL6 PAICS RGS4 COL15A1 BBS2 ANXA1 HMGXB4 MAF HLF ZNF521 GM2A DDIT4L AIF1 TPM2 PWWP3B DSEL ZNF711 NR4A3 LAP3 SELENOP C1QTNF3 COXFA4L3 RFTN2 ME1 SCARA5 NDUFAF2 RBM3 CACNA2D1 RASL11A S100A13 TEK NUB1 TRPC3 MME MAP3K8 NR1D2 SNTB1 PLAUR EGR1 GPNMB RELN ELN SCD PSD3 BUB1B FCER1G SYNJ1 RGS5 TSC22D1 ITGBL1 CHD4 H2BC21 RBP1 PTGS1 PDZRN3 UBE2F CFI TIFA CADM1 ABCC1 IFT81 C1QA LHX6 CHTF18 LAMC2 ENPP6 MFAP2 TRIB1 POLE2 MED22 TREM1 ATP1A1 SSU72 TGFB1I1 RSPH6A LAMB1 PPP1R1A SMIM14 ETV5 IER3 RUNX1T1 FOXO1 ADAMTS9 PIEZO1 CRELD1 LDB2 UPP1 RPS6KA5 HMOX1 TM4SF1 ZNF335 B4GALT5 GJC1 TRIM26 KLF5 PPARG TCIRG1 LMO3 CREG1 SULT2A1 PDZD2 HPGD ADAMTS1 TLR2 VEGFA GRB14 SCIN JCAD CD1A ATOSA FUT4 AOAH ANXA8L1 CCNB1 GLDC SLC23A2 ENTPD7 SLC15A3 LGALS3 LRRC17 GJA1 PLAGL1 BMP4 FBXW2 JUN FGL2 IL6 MEIS1 PARP6 NID1 KYNU DESI1 SRGAP3 HEXB LANCL1 DAXX HDLBP MET ENPP3 SYTL2 TGM2 FLRT3 PRSS23 DCLK1 RNF19B P4HA2 EEF1A1 CAVIN2 CBX2 RNF40 PLEKHO1 YPEL2 GSN LIG3 MMP9 PTPRR SLC1A3 HLA-A ENAH SLC7A2 ROBO1 EFCAB14 LITAF GNA15 THBS1 PLXND1 PCNX1 ZNF567 DSTN RND3 IQCB1 TOB1 ANKRD28 DLL4 ASF1B CFB C1orf21 SLC7A11 PELI2 TYROBP TAP1 DYNC2H1 PTH1R SPC24 ATRX LY6E MBD5 NCAPH2 F8 PSMB9 YBX3 JMJD6 CYP39A1 ALG3 GALC LRIG3 PPP1R12B HOMER2 SLC6A3 EMP1 ITGA2 KLHL41 PDK1 BCHE FBLN2 CNTLN SSH2 C2 ITGAM CEBPD VCAN CPEB4 ANKRD29 AMBN VPS35 PLEK2 TMSB10 CYFIP1 KLHL7 IGDCC4 NMI NAGK CNTNAP2 ECSCR EPHX2 PLAAT3 BATF3 PRRC2C CXCL9 DTX3L SCD5 IL10 TGFB3 GAMT NR1H3 WNT10B MEIS2 SHANK2 IFNG PRSS35 SCRG1 MEF2B ANKH TAC1 SDC1 ADCY3 GPM6A ATP13A3 DKK2 TMEM158 LAMA3 IFI35 MAL2 FAM111B MPZL2 SPOCK1 OGT FABP7 P2RX4 ST8SIA4 CD40 MKNK2 PKIA JMJD1C CDKN3 DBN1 CCL3L3 PRDM2 UBA52 NUCLEOLIN DPT NCF4 COL4A1 CDH24 PTPN1 BACE2 DES HP CCL4L1 LOX STEAP1 FOLR2 ITM2A NFIL3 ABCA6 OCIAD2 LTBR KCTD12 DNAJA4 TPPP3 IGFBP7 PTGFRN CPE DNAJB11 HNRNPA1 COL5A2 NPC1 HECTD2 RCAN2 PRICKLE2 CXCR6 LGR4 COPS7A TTC21B LYVE1 RAB2A RARRES1 FAP QPCT AGTRAP CAMKK2 ACVR1B CD55 PTPN4 ROGDI SLA TGFB1 PROS1 NID2 CLDN3 GLS HSP90AA1 ANLN MPP7 SLC71A2 TNFAIP2 TMEM26 MYO1B PHLDA1 ASAH1 PCK1 CXCL1 GDPD2 S100A8 TMEM86A SLC5A1 MAP3K2 NEK2 SLC27A6 SGCD VWA5A PLN ANXA5 PDGFRL NFIB GPT STON1 ANKRD50 WFDC1 CDO1 ZC3H12C HEATR1 TMBIM1 SEC61A1 TFAP2B PSMD4 ADCK2 JAZF1 ASPN MYH11 TMEM100 ADGRL2 PDIA4 PACS1 ASCL2 ATAD2 FABP6 ACSL5 GATA4 ALDH3B1 CDKN1A F2RL1 MAMDC2 CA3 PPP1R9A NPHS2 ADAMTS17 IL2 HMCN1 BRI3BP ARMH4 NOTCH1 MYH10 TLNRD1 DTX4 STIP1 FXYD1 LAMA2 ARX HSP90B1 MARCKSL1 IFNAR2 PDXK GSDMD HLA-DRB1 OLR1 DGKB PTN ADAMTS19 ABHD4 ISG20 GALM MEF2C ZDHHC1 SYNM BEND5 CPT1C SH3PXD2A GLRX F2RL2 ART4 RHOB CGA SH3BP2 CCRL2 KNL1 TBXAS1 AGO2 CSF3 ARAP2 MATN2 PLK4 TNFAIP6 GLT8D2 CALML4 BAZ2B AFF4 FKBP14 LENG8 RASAL2 PICALM ACTB SERPINE1 DUSP6 RPS6 UBTD2 ABI2 SLC6A1 COL14A1 SNAI1 MCFD2 DNASE1L2 HSD11B1 DRAM1 ELOVL6 HYAL3 TACC2 OAS1 RPL13A TNC PTX3 FSTL1 MAP1B CHI3L1 REC8 MYBL1 CTSF TPP1 ITGB3 SCN1A NPNT RBM14 DNAJC3 TINAGL1 PYCR3 PKP2 KLHL13 ALDH1A1 IGFBP3 S100B SCN2B CPT1A SORBS2 BMERB1 TMEM255A TSPAN7 DNAJC1 IL15 CDCA7 ATP6V1B2 PNMT DAB2 SLC11A1 HDAC9 COX4I2 FURIN CYSLTR2 TSC22D3 SNX24 TRAF7 CFP FAM184A PIK3R5 SLC25A10 CALHM6 MANF HAPLN3 SIRPA SPARCL1 MFAP4 ADAM9 NCKAP1L TGFBI SH3BGR HMMR ACSL1 CCDC80 ARHGEF16 ERRFI1 SNX10 IRF7 PTK2B COX6A2 NR3C1 P4HA1 COL1A2 UNC93B1 S100A1 VRK1 SLC24A5 GPATCH4 THBS3 LIPG CDH2 SKA1 PSMB10 VGLL3 ACP2 ADAMTSL3 SLC11A2 PALMD HOXB3 PAK1 IL1A RPL32 GBP1 RAB8A PLK1 EMILIN2 CRISPLD1 KRT17 HBD TRIM21 SMARCA1 SLC2A3 SLC1A1 SCML2 ESRP2 HDGFL3 TSKU S100A9 ROPN1L TSPYL2 WDR6 C5AR1 TIMP1 AXIN2 SLC2A6 IL10RB SYNPO2 SAA1 LBP ALCAM PPM1H APOA1 ACTR1A HSPA8 CASP4 PLPP1 CLCN2 JUND CCL2 MYL1 CHODL F13A1 NCOR2 KIF26B FABP4 CYP1B1 MORF4L1 CCR2 PGM5 ENTPD2 PTGDS MFGE8 RPS2 HSPB8 MXRA7 SYMPK HEBP1 SCARB2 AMOTL1 PCYOX1L ADORA3 MYOM2 SDF2L1 SPOCK2 DIO2 LMCD1 MMRN1 EDN1 AGRN AMY2B DLGAP5 MSMO1 MMP28 SP1 SC5D ALPP PGS1 CATSPER2 GZMB TNIP1 NAALADL2 NCF1 DUSP1 ANK3 BCAT1 BRI3 ACO1 ZYX TRIB2 PDE4B ICAM2 SF1 ABCB6 LHFPL6 IFT122 UBD JUNB RGS2 DDAH2 PLS3 SLC25A1 FCGR3B CTNNAL1 RAB40B MUC19 STRN4 DTL MXD1 GPR158 CD180 POGLUT3 APLP2 CANX HTRA4 FOSL2 DCN TOX2 CP ACOT6 COX11 PDGFRA SMAD6 PLCB4 LRATD2 ISYNA1 TCN2 PDK4 MYCT1 EVA1A PGD ALDH1L2 TSPAN2 RPS3 ACAD11 SDC2 TCTN1 TNF TNFSF13 PLOD3 PLA2G4A CD86 CKB CD24 SIAH2 ITPR1 JUP USP1 FBN1 ABCA8 PHYH ROBO2 CCN1 SELP HELLS FBLN5 TENT5A DRC2 PLA2R1 FGD4 KDM6B IL1RN STX2 LYZ SMPD1 SP6 ITGA5 IL1B RNASE1 PNKD DDN DPP3 RPRM TMEM119 SLC12A1 MARVELD3 PPBP CIT EPAS1 STMN2 GBP2 SLAIN1 STXBP1 RPL23 FKBP4 HOXB7 TIAM1 ADD3 ZFYVE27 PARP12 PDIA3 OSGEPL1 STEAP4 PAG1 SIGLEC6 WARS1 LPL PARP9 DPP4 PCM1 IPO4 S100A6 IGF1R PROCR DMD KLRK1 CDH11 ESR1 GNS PF4V1 SLC33A2 ANKRD1 PLK3 CCR5 KIF23 SLC8A1 H2BC12 SORBS1 LRP2 MOGS GNG2 GPD2 FBP1 MAD2L2 MFAP5 BAG3 PFKFB3 GDF1 SMPDL3A CARS1 NCAN AGBL2 FZD8 ECE1 ZC3H12A SLC22A5 POLR3GL CAV2 MAPKBP1 ATP6V1C2 SSBP2 PTER CILP CARMIL2 EPHA3 THRAP3 RETN PALLD SFRP4 PLOD1 PDLIM3 SFR1 AMN1 HSPB6 BCAP29 IL1RAP SQOR TOP6BL TPX2 ZDHHC14 SERPINH1 GIMAP1 AK1 ADM PTGES HMGA1 DNAJB9 GPRC5B AFF2 BMX POSTN CACNB4 NLN TMEFF2 GMPPA ATIC LASP1 EPB41L1 DNAJA1 TMEM68 STAT1 TGM1 TSPO SLC25A28 CYBB NOTCH3 DNAJA3 CYB561A3 BTG3 FMOD CD14 ENPP1 MAFF RNF128 FMO1 CD38 AHSA1 RFK SLC26A6 HSPA6 KMT2A UACA ERBB3 S100A12 SOCS1 H2BC5 NIPSNAP2 PPP1R9B EIF4EBP2 PRRX1 CXCL8 CYSLTR1 GDI1 CXXC5 CMPK1 CCL5 H1-0 STRIP2 CLSTN3 SH2D1A BORA SRSF1 TSPAN13 TPSB2 RGS10 NOVA1 NUDT14 LPCAT4 CCN2 CALU GNL2 GP2 NPR1 ENTPD1 C1orf54 ATP1B3 TLR4 TCF7L2 FHL1 LRRC4C RIMKLB NR2F2 RPL24 LUM MAFB CYP4F2 RFC3 FEZ1 KMO TEX9 ASRGL1 GULP1 PRELP ARL4A GFPT1 JAK2 LTF KANK1 CXCL12 SMARCAD1 GARNL3 SATB1 FOS PDGFC STAT5A SLC16A9 SH2B1 NDOR1 TJP1 FNDC3B ATP13A2 TGFBR3 CFH HK3 EIF5A SNW1 ECM1 CTBS CYTH3 FGB ID4 CXCL2 HYOU1 HBA1 PPP1R14A SMIM3 PTGS2 BHLHE40 IMPDH2 AHNAK EDF1 CDC50A CPQ SUZ12 OR52I1 CHMP7 HOXA2 ICAM1 MS4A8 NUMB ARSK NCOA5 MRC1 PRXL2A SMC1A VXN GJA4 PITPNM1 ADCK5
